Paper: PMC10154776
Gene lists read by software from the paper's tables and supplementary files (Rummagene). Names were converted to human gene symbols, whatever the organism studied; row order is not kept.

Column: AN20758251-15-01-031.nxml--Gene
Caption: 10-4. These genetic variants resided in the CYSLTR1, IL5RA, NRG1, HDC, and DPP10 genes (**Table 2**)  SNPs associated with bronchial asthma in the cohorts of womenCYSLTR1MUC1MUC4IL5RANRG1HDCDPP10
Genes (7): CYSLTR1 DPP10 HDC IL5RA MUC1 MUC4 NRG1
